Paper: PMC9634000 (part 1 of 6)
Gene lists read by software from the paper's tables and supplementary files (Rummagene). Names were converted to human gene symbols, whatever the organism studied; row order is not kept.

Column: Table_1.xlsx-S2-gene_ID
Caption: low-risk group ( Figure 6H ). Detailed results of GSVA were listed in the **Data Files S8**  Results of GSVA for high and low-risk groups  Click here for additional data file
Genes (146): IFIT3, TREM1, MAP3K10, IFNG, ABAT, APOL1, EEF1A1, CD19, CLC, CEP78, BIRC3, IFNA10, IL7R, HLA-DPB1, PLEK, HLA-G, MMP9, HLA-DPA1, TMEM176B, CD1A, CD79A, SLAMF6, C3AR1, ADIPOQ, ARHGAP15, ZNF532, ABCD1, ACADM, CD27, ADAMDEC1, BATF3, CD274, TNFRSF11B, CD2, GIMAP4, ANLN, CD28, PRF1, ACSL1, ADAM8, CD22, ZAP70, CYTH4, CA4, ADAMTS1, IL11, DACH1, RSAD2, ACP5, UQCRB, C3, AFF3, ABCC3, PDCD1, AGTRAP, IFNAR2, COL1A1, AZGP1, AOC1, MMP12, FCN1, RAF1, DUSP2, TNFRSF17, SEL1L3, WIPF1, IL2RG, TNFRSF10B, AIF1, SIGLEC9, CCL5, ZNF831, C1QA, ATM, IGLL1, CD96, CD53, KIR2DL1, CD3E, FPR1, WARS1, HLA-A, C5AR1, SHFL, IL10RA, CDKN3, ACTG1, JAK3, CXCL13, CCL4, ACVRL1, CCL22, CD8A, CD72, CD68, DAB2, BMP1, RUNX2, CXCL1, SPTBN2, SLC35D2, HLA-DMA, NCOR2, TAP1, CORO1A, CREB1, ADH1A, CTLA4, CPA3, HAMP, SLC22A3, IL13, CXCL9, JAML, ADAP2, PARP4, CDH5, CASP5, BIRC5, ZBTB16, GZMB, STAT1, LILRB4, IGSF6, BCL6, CMA1, ACVR1B, TYROBP, IFI27, CD8B, CXCL10, ABCA1, FASLG, CD3D, MMP3, CTSS, HLA-E, ZNRF2, CYP27A1, CCL2, GBP1, ACTN4, IFI44, BANK1, SRPX, CD160

Column: Table_1.xlsx-S2-Unnamed_2
Caption: low-risk group ( Figure 6H ). Detailed results of GSVA were listed in the **Data Files S8**  Results of GSVA for high and low-risk groups  Click here for additional data file
Genes (138): CSF2, CD4, APOE, ADCY9, GRB2, CXCL11, FOXP3, CCNB1, KIR2DL1, NCF4, ADD3, LILRB2, APLN, CCNA2, CSF1R, IL10RB, CD1C, RHOA, GIMAP5, TNFSF10, TPSAB1, MS4A1, GRIN1, ZAP70, APBB1IP, CD79B, ZNF207, CYBB, CD19, HLA-A, CCL4, IFNGR1, NDC80, SIGLEC7, ADM, STAT1, BST2, CCL2, CDC25C, EOMES, LCK, IFNA13, SLPI, COL2A1, APOH, NCF2, CDA, AXL, CLEC14A, ACTN1, CCL3, PRF1, MNDA, ANXA5, ALPK1, COL3A1, CCR5, CD3D, CD3G, WWP1, IFI44L, WDFY4, CD74, IL13RA2, MX1, IL12A, GPR183, HLA-G, CD14, IGFBP6, MS4A6A, GNLY, CPA3, LAMP3, BANK1, AIF1, ZNF44, ACVR1C, LSM3, CEBPA, SESTD1, EEF1B2, ADORA3, CD1B, CXCL8, IDO1, ITGA4, IRF1, CLIC5, EMP3, KLRK1, ALCAM, POU2AF1, FN1, CD68, ANK1, SLCO2B1, CEACAM3, CD274, TSPAN32, CD52, SASH3, ENTPD5, CCL19, IL2RG, CSRP3, AQP3, CD3E, HLA-DMB, IL12B, FCGR3B, IL18BP, IGH, HLA-DRA, GBP1, ALDH9A1, PI3, BTLA, B2M, NCOR2, MARCKSL1, BLK, APOL6, CASP3, KIR2DL2, TNFRSF13B, RHOH, BMP10, ASPM, AQP9, IL2, OAS3, C5, CST7, CXCL10, SLAMF7, TNFRSF10C, HLA-B

Column: Table_1.xlsx-S2-Unnamed_3
Caption: low-risk group ( Figure 6H ). Detailed results of GSVA were listed in the **Data Files S8**  Results of GSVA for high and low-risk groups  Click here for additional data file
Genes (143): RNASEH2A, LYN, WAS, CA2, CD3G, ZNF154, RIGI, ZNF414, CXCR1, ISG15, LRRC40, IDO1, FUT3, CKAP2, NCOR2, RAC2, CD1E, L1CAM, XAF1, MNDA, HPGDS, ARHGAP15, COL6A1, CD48, STAT6, ENG, STAT5A, SP110, CSF1R, GIMAP6, CPA3, CALR, HLA-B, FCGBP, STAT1, TNFSF11, HLA-F, ACVR1, BCL2, F13A1, BMI1, HLA-DPB1, ACVR2A, CDH3, CD74, KIR2DL3, CXCL10, CNR1, FGFBP2, CCL3, LTB, EEF1D, IGF2R, UBASH3A, BTN3A3, C1QA, STAT4, PIM2, TNFRSF10D, CCL4, LRRC25, CCRL2, CCL18, JAK2, CAMP, HLA-E, CD86, CMTM6, CASQ1, IGLL5, CDKN3, CD1A, ASGR1, FFAR2, CD19, GZMK, IFIT1, RNASE6, IL2RB, IL11RA, CD8A, MMP9, HLA-DRB1, IFNA14, CCL8, WNT10B, CPM, S100A8, FOSB, HLA-DOA, CD79A, LY9, ENPP2, BATF2, AOAH, CCR1, CD37, IL12B, FPR3, MS4A1, ALDH3A2, CD33, SEMA4D, BST1, QTRT1, SASH3, APOD, BLK, BMP15, CCR7, RGS4, IL10RA, AQP9, CD22, VSIR, HLA-DQA1, BCL6B, IFIH1, FOSL1, ACP5, TCEA2, ADGRE1, LDB2, IFNGR2, CENPF, CD1D, CD3D, FGD2, TAP1, CXCL2, AURKA, HLA-C, IFI44, LAIR1, FUT4, BMPR1B, ATP6V1A, POU2AF1, CMKLR1, ADM2, CCL5, TBX21, GNLY

Column: Table_1.xlsx-S2-Unnamed_4
Caption: low-risk group ( Figure 6H ). Detailed results of GSVA were listed in the **Data Files S8**  Results of GSVA for high and low-risk groups  Click here for additional data file
Genes (145): IDO1, SP100, CD2, IFIT1, HLA-B, DUSP2, CCL8, SLC9A7, RSAD2, PARP12, VIPR1, PLA2G7, TAP1, CD14, HSPA4, CCR7, PRF1, PSMB9, B2M, SERPINE1, STK17A, SYK, SIDT2, BCL2L1, JCHAIN, CANX, IL13, CD55, HLA-DRB1, CD79A, CXCL9, LILRB1, RPS28, HLA-DOB, BST2, AURKB, GPR65, CXCR2, PAX5, CTSS, CLEC4E, CXCL13, GIPR, ECSCR, ACP5, LY9, GNLY, IFNG, CD200, HLA-DRB5, APP, OCLN, BTLA, IFI6, KLF5, CD3D, UBD, TIPIN, CENPA, IGL, ALOX15, GZMB, TNFRSF17, SIGLEC5, SLC7A7, BASP1, PRG2, MZB1, ITGAX, CCR10, CD36, GIMAP8, GAS2, CALD1, CD5, KIR2DL4, LTB, ASGR2, IL2RB, EEF1G, SIGLEC6, S100A12, ACVR2B, CLCN5, SHC1, CD40, PIM2, KIR2DS1, FCER1G, SEMA3G, ARHGAP25, HLA-E, TNFRSF1B, ZCCHC7, NCKAP1L, MS4A1, FCGR2A, S100B, CD247, CD3G, TNFRSF11A, FCAR, BCL2A1, LAPTM5, CD274, HLA-DQA1, TNFSF12, CNR2, CD8A, IGH, NTN3, DST, CSRP2, CLIC2, VNN2, LIPA, AGRP, LAMB1, ZNF384, TRAT1, CCL1, IL12B, COL6A2, LAMP3, CCL4, CD74, CCL5, BMP6, CTSG, ACVRL1, ISG15, GATA3, C1QB, IFNA16, CLEC9A, CLEC10A, IL13RA1, BMP2, KYNU, HAL, ARRB2, CXCL11, HLA-C, AIF1, CD37

Column: Table_1.xlsx-S2-Unnamed_5
Caption: low-risk group ( Figure 6H ). Detailed results of GSVA were listed in the **Data Files S8**  Results of GSVA for high and low-risk groups  Click here for additional data file
Genes (143): TNF, C1QB, CD300LF, ICAM2, KIR3DL1, CCL7, FLT3, ADRB2, LAX1, SPARC, PLA2G7, LCP2, XYLT1, MX1, CD8A, CCR3, SPP1, CLIC2, GIPC1, CD3E, USP51, CD63, IL10RA, ZNF124, UPP1, SLAMF1, HLA-DRB1, DARS1, BTK, HLA-F, AMPD2, DDX60, CXCL13, NCF2, SLC25A37, SP140, CIDEA, GZMA, FPR1, RSAD2, LILRB3, CD33, HLA-DMA, HDC, NUGGC, CCL8, BMP3, PPBP, POU2AF1, TIPE2, AGT, CXCL10, ETS1, CCL11, CAPN6, CACNA2D2, IFI27, IL5RA, CSF1, HLA-DMB, KIR2DL5A, SMC2, CD6, HDAC9, EGR3, JAK2, CDC5L, JAML, MNDA, ATP6V1B2, CSF2RB, IL1B, CDK5, CD4, HLA-G, REL, CXCR1, CRYBB1, FCGR2B, IFNA17, IL15, IGK, RFX7, XCL2, BMX, BCL6, DCN, HLA-DPA1, TBX21, TIGIT, TAP2, CD1A, TNFRSF12A, VCAM1, FLT3LG, CD2, IFIT5, CEACAM3, CD22, IL12RB1, CD27, CD68, SOS1, BIRC5, ACVRL1, SAMSN1, ATP8B4, CYP4F3, MYCT1, ARHGAP12, CXCR2, PRF1, SF3A1, DAPK1, CD79A, IFIT3, CD247, FCER1A, KIR2DS5, IL2RB, CYP27A1, LRP1, ADAM8, LTB, EIF3D, KLRC3, MYH2, SHFL, TNFSF13, ARHGAP9, TYK2, FCGR3B, RPN1, CCR6, GPX1, EBI3, IL4, GIMAP7, CR2, C1QC, CXCL9, DPP4, CD37

Column: Table_1.xlsx-S2-Unnamed_6
Caption: low-risk group ( Figure 6H ). Detailed results of GSVA were listed in the **Data Files S8**  Results of GSVA for high and low-risk groups  Click here for additional data file
Genes (142): TXNIP, CD27, FCN1, POU2AF1, LTB, TNFRSF13B, WFDC10B, IFIT2, KLRB1, GZMM, CD38, CSNK2A2, REG3G, OAS1, CCR7, GREM1, CD69, GIMAP1, RHOJ, CD1C, FCGR3A, CDH2, LILRA6, FCGR3B, C1QC, ZEB2, WIPF1, DHFR, SAMSN1, EIF3E, HLA-DRB4, CD7, BLNK, GRB2, IL12RB2, AGER, TAPBP, HLA-DPB1, RASSF4, GNLY, RSAD2, FGF2, TNFSF13B, ARHGAP30, CD24, SAT1, EIF4A1, MMP12, KIR3DS1, IFI44L, KLRG1, AMT, CD8A, HLA-DMA, CXCL10, IL2RB, FABP1, LAMP3, CD1D, IDH3A, ARHGEF3, GPX3, IRF1, IGLL1, USP6NL, IRF8, MX1, KLRC4, ADCYAP1R1, CENPE, XCL2, BMP4, TNFAIP6, GABARAP, AMHR2, FGF7, BCL2A1, IL12RB1, CCL13, NCF2, HPGDS, CD1B, BUB1, ITGAL, IARS1, SELL, AMBN, CD3G, CD86, IL17A, C3AR1, IFI44, HLA-F, MS4A1, IFNA2, IRAG2, CCL18, KIR3DL1, EZH2, CCR4, EXOC7, SIGLEC10, JCHAIN, TMC8, TAGLN, CCL5, BIN2, XRCC6, P2RY14, CD2, CD3D, NOTCH3, HLA-DPA1, IL16, FCRL2, IL4R, STXBP2, CD4, EPSTI1, MZB1, TBX21, TCL1A, C5AR1, GIMAP5, MYC, ITIH2, COL4A1, KIR2DS1, CD33, BIRC3, CD180, MS4A6A, CXCR2, RNASE6, GZMB, TXK, LCK, TIFAB, FN1, CHI3L1, JUNB, CDH5

Column: Table_1.xlsx-S2-Unnamed_7
Caption: low-risk group ( Figure 6H ). Detailed results of GSVA were listed in the **Data Files S8**  Results of GSVA for high and low-risk groups  Click here for additional data file
Genes (142): CCR5, IFI44L, IFNA21, ICOS, BMP5, VWF, CETN3, BUB1B, GPD1, TNFSF14, JCHAIN, MMP9, NEFL, IL4R, AMELX, GNLY, CST7, CD8B, LAMP3, SLC4A3, OSCAR, CCL19, CCL14, IL13RA1, MNDA, TBC1D10C, MS4A2, CEP19, NCR1, NUP85, FCMR, AKT1, KLRC1, CAPG, IGSF6, TGFB1, CXCL14, HLA-DRB3, CXCR6, CCL2, IL9, CCL5, IFI6, CD247, SELL, CD47, CD8A, CTSW, HLA-F, IFIT1, MEI1, TNFRSF13C, CYLD, CTSG, CD79B, CMPK2, FABP5, PSMB8, LTB, CD2, WEE1, TSPAN14, GZMH, KIR2DL1, CLEC14A, STAT5B, SLAMF8, MAK, CD1E, EIF3F, TLR2, ACP5, CD38, KIT, HSBP1, STAP1, RAD51AP1, IL12RB2, PSMC4, PDE6C, HAL, ABCB1, CEBPD, HLA-A, PAMR1, AIF1, CD93, HLA-DMB, CTLA4, HLA-DPB1, CSF2RA, IL17A, SH2D1A, ENPP1, HAPLN1, CXCL13, DUSP6, NKG7, ITGA4, ATP6V0A1, TFEC, TLR8, KIR3DL2, CD79A, CFL1, SIGLEC14, CXCL11, TNFAIP6, BTK, C1orf54, ARL1, CDK4, IGF1, LRRC32, TNFSF10, ADIPOR1, VAV3, ITK, KIR2DS2, CCR7, JAK1, OAS2, THEMIS, IRF9, BMPR1A, IL2RG, CD19, PRKCA, CD1C, FTL, QPCT, LYVE1, FKBP4, HLA-DOA, C3AR1, CSTA, ADAP2, TNFAIP8, ZCCHC2, KLRD1, B2M, CPSF2

Column: Table_1.xlsx-S2-Unnamed_8
Caption: low-risk group ( Figure 6H ). Detailed results of GSVA were listed in the **Data Files S8**  Results of GSVA for high and low-risk groups  Click here for additional data file
Genes (136): CSTB, JCHAIN, KNL1, CD3D, MAPK14, CD36, SLCO3A1, PTGDR, BANK1, CCL21, MX1, CD4, IFNG, HCK, LYN, CXCL10, FPR1, KLRB1, MS4A1, KCNJ15, IL7R, AQP9, CXCL13, KIF11, CTSD, CXCL16, TNFRSF14, CMPK2, TNFRSF17, PRF1, PSMB9, GPR65, CCR7, TGFB1I1, B3GALT2, KIR2DL1, HLA-DQA1, CD22, CCL28, ALDH1A1, IL13RA2, CR2, MERTK, IFI44, CLEC4A, CTSZ, PARPBP, UBR5, CD72, IL3RA, IFIT3, TIE1, ADIPOR2, CEP57, ISG15, HLA-DPA1, WDR83OS, RPL37A, NCOR2, ADRB2, NR4A3, CD79B, EIF3G, CTBS, RIGI, CD53, BCL2A1, HLA-DRA, PTPRC, GZMA, SMO, CTSC, FLT3LG, CD48, KIR2DS3, GATA3, PDGFRL, VAV1, DOCK2, CCR6, IL17B, GZMK, TNFSF15, CEACAM8, FES, AMH, TFEC, AXIN2, LCK, CSE1L, C1QA, YWHAZ, TESPA1, BMP6, GLUD1, IGL, COX6C, LAMP3, FLNC, RNASE6, SELL, ITGAL, ITK, SLAMF6, HLA-A, ATIC, COL17A1, ZNF3, GPNMB, DIPK2B, CD247, USP18, SORL1, S100A12, XCR1, IL2RB, PLK4, P2RY10, CFLAR, HRAS, GPR18, IRS1, HSPA6, MRC1, IFNA4, TAGLN, CD1D, IL10RB, TSEN54, C1orf162, PMCH, BMPR1B, KIR2DL3, HDC, FYN, HLA-DMA

Column: Table_1.xlsx-S2-Unnamed_9
Caption: low-risk group ( Figure 6H ). Detailed results of GSVA were listed in the **Data Files S8**  Results of GSVA for high and low-risk groups  Click here for additional data file
Genes (132): CCR7, TGFB3, COX7B, TNFRSF17, CD74, CD8A, IL4R, AOX1, CD1E, CCR9, ANAPC15, HLA-DQB1, DDX60, CXCL10, BHLHE41, KIR2DL2, FCRLA, NMI, MMP19, TBX21, GPR65, CCL15, LILRB4, TRERF1, BBC3, IL2RG, RSAD2, NMU, ADRB1, CXCL9, PAX5, CCL5, TNFAIP3, RIGI, HMGN2, TNFRSF10C, TNFSF18, ITGA9, GNLY, FPR1, GNAI1, HLA-DPB1, VAV2, MYO1F, IRF1, SLAMF1, KDR, XRCC6, BMP7, ICOS, CEP85L, KIR2DS5, SELL, ZAP70, ITGAM, ITK, CXCL3, SSX3, NIPAL4, PTGDS, UPP1, GZMK, IFIT3, RGS1, CTSD, ZC3HAV1, CCL19, SOX5, EXOSC9, CSF3R, TAGAP, FCMR, HLA-DQA2, CCL27, ANGPTL5, CD37, DYNC2I2, MEGF9, LTB, HLA-DPA1, ZBTB46, P2RX5, ITGA2B, GZMH, SH2D1B, CAPZA1, ZCCHC2, CCL2, CD48, IFNA5, EMILIN2, BMPR2, HIVEP2, EDN1, IDO1, NKG7, CCNA2, GM2A, ALDOB, CCL13, HLA-DRA, RPL11, RBP4, EIF3H, IFI6, LCK, IL2RB, YWHAH, KIR2DS4, CD53, TNF, KLRB1, DAXX, C1QB, CD7, PLEK, IL15RA, FOSB, EVI2B, C5AR1, RTP4, LAMC1, HLA-DQA1, IL17C, MRC1, GNG7, OAS1, SLPI, LAT, C3AR1, IL12A, IGL

Column: Table_1.xlsx-S2-Unnamed_10
Caption: low-risk group ( Figure 6H ). Detailed results of GSVA were listed in the **Data Files S8**  Results of GSVA for high and low-risk groups  Click here for additional data file
Genes (127): GSTA4, DHX58, FCN1, STAT1, MAP2K6, C2, LCK, CD72, STAT5A, ESAM, CCR3, FYN, ELANE, ARHGAP30, CCL26, HLA-DRB5, IFNA6, CCL5, JUN, SAMSN1, NTN3, HLA-DQA1, CYP27B1, CD2, SELL, TREM2, MYCL, ITGB8, CXCR2, PTGS2, MAL, IL17D, GSS, MBP, CD40, HLA-DOB, ICOS, IL2RA, LCP2, YPEL2, CTSS, ITK, BCCIP, PLAC8, MS4A7, PTGS1, CD27, CCNB1, PTGIR, GNLY, GZMB, RPP40, PRRG3, MX1, WDR11, CLEC7A, IFIT2, AKR1B1, KIR2DL3, CD59, MC5R, CAMTA1, WEE1, IFI35, CCR7, CCL19, IFI16, BMP8A, CCL4, KIF2C, GZMA, SLC25A37, FCRL5, ANGPTL7, IL2RB, DPYD, IGLL5, FPR2, MX2, NUCB2, AOC3, CXCL10, GUSB, TNFRSF18, LGALS1, KIR3DL1, PSAP, CSF3, HLA-DQB1, NOS2, TRB, KLRB1, LY86, TBC1D10C, IFI27, LST1, DYRK2, CD4, EIF3K, MGAM, HLA-DMA, SLA2, JAK1, TGFBR1, CD163, PPM1A, CXCL8, CLTB, PIM2, CD79A, DEPDC5, CCL16, KLRC1, TNFSF4, RAC1, MECOM, CCR8, SRGN, TGFBI, HERC6, GABRQ, CXCL5, ADRB2, ADGRL4, OAS2, GZMH, PRDM13

Column: Table_1.xlsx-S2-Unnamed_11
Caption: low-risk group ( Figure 6H ). Detailed results of GSVA were listed in the **Data Files S8**  Results of GSVA for high and low-risk groups  Click here for additional data file
Genes (121): CD200, SPOCK2, CCL25, RFX7, TNFSF8, SLC15A3, FCRL2, HLA-DMB, RNASE3, XPC, TRAT1, PASK, IRF8, KYNU, GZMK, CXCL10, FAU, CD5, IFI44L, RPS6KB1, HLA-DQA2, SRGN, HIF3A, CD68, CD79A, CD8A, OAS3, OBSL1, IFNA7, TGFBR1, CSF3R, ITGA5, ITGB1, APLN, RAB1A, LPL, IGH, CTSG, CST7, CXCL11, IFI27, SP140, NKG7, LST1, CCL17, TMSB15A, TNFRSF19, IL7R, MMP15, GZMH, SIGLEC1, PTPRB, CCR9, ERBB3, HLA-DQB2, KIR2DL4, IL17F, DTX3L, EMCN, TYK2, RAC2, CD2, IFIT1, LTK, GATA2, P2RY14, BMP8B, VPS53, CD27, HLA-C, SPN, AGTR1, MAPK3, LTB, IL1RN, CCNB2, STEAP4, STAT5B, KIR3DL2, IL17RA, LMNB1, ABO, ANKRD28, DENND5A, CCL5, HLA-DOA, FES, FCGBP, PMAIP1, CTSK, TGFBR2, MAFB, CD3E, AKR7A3, C3AR1, CD79B, RALB, ZAP70, TAL1, RER1, RIGI, HELLS, HVCN1, ALOX5AP, FCER1A, CREB5, CCL3L1, KLRK1, OAS1, UQCR10, LCK, SIT1, SIK1, CCL21, FPR3, FCMR, BCL6, PTGER2, RASSF4, FZD2, CCL4

Column: Table_1.xlsx-S2-Unnamed_12
Caption: low-risk group ( Figure 6H ). Detailed results of GSVA were listed in the **Data Files S8**  Results of GSVA for high and low-risk groups  Click here for additional data file
Genes (127): CFP, FABP4, CCL24, TNFRSF1A, BCL2L14, TGIF1, ST3GAL6, TRA, NID1, CD69, JCHAIN, JUN, BCL2A1, TLR9, GZMH, FCRLA, PBX4, OAS2, GMPR, C1orf21, AGTR2, GPR171, SH2D1A, BRCA2, MSN, CD38, TAS2R5, IL21R, PTPRC, CXCL13, ITK, CCL18, HLA-DMA, IL17C, DMBT1, GBP7, CORO1A, PRTN3, SLC2A5, CD27, FLI1, CTSW, SELL, HLA-DRB1, CD8B, IL17RB, TAGAP, CCR7, NKG7, KLRC1, NCAM1, CCNE2, HERC6, OAS1, CD70, ITGB2, CHST15, CD14, P2RX5, AIMP2, LY86, HLA-DOA, HLA-DOB, SLA, SP140, EAF2, UQCRB, FCRL1, PRF1, UBE2C, AREG, DUSP2, CXCL8, ESAM, ST8SIA4, CD79B, TECPR2, CCL20, SPI1, VPS28, TACSTD2, NFKBIA, SPARCL1, SEC14L1, CD83, CXCL9, CSF2RB, TGFBR3, FCGR1A, DYSF, S100A8, IFNA8, LAIR2, CD3D, KIR3DL3, HLA-DRA, IL18, CLEC10A, GDF1, AMPD1, TNFSF9, EPSTI1, MZB1, BCL11B, STAB1, MS4A2, MX2, FCMR, RNASE2, PLA2G7, KIR2DL5A, FGR, LAMP2, S100A4, CCL5, LCP2, LAX1, IL2RG, NTRK1, RAC3, RACK1, IL2RB, CCN5, SIRPG, GPR27, C5AR1, CCL4

Column: Table_1.xlsx-S2-Unnamed_13
Caption: low-risk group ( Figure 6H ). Detailed results of GSVA were listed in the **Data Files S8**  Results of GSVA for high and low-risk groups  Click here for additional data file
Genes (115): TIMP1, PPP3CA, CXCL5, SNX20, JCHAIN, SH2D1A, S100A12, IL23A, KLRC2, PLCL2, SIRPG, SLC6A4, NACA, MYB, CLEC7A, CD86, S100A9, HLA-DRB1, PLAU, JAK1, BRIP1, TNFRSF17, FN1, LAT, IL19, OAS3, GDF10, CCL23, IL17RC, AMHR2, ZC3H15, OASL, CXCL10, AICDA, LCK, S100A10, TLR7, CYBB, KLRC1, TLR2, CD180, RRP12, WIPF1, RIPOR2, CD28, IGK, EBI3, MATN1, CTSS, IRF8, HLA-DPA1, CDC20, CD79A, CCR1, PIK3CD, TNFAIP2, CCL19, CCRL2, MPL, MARCO, FCER2, C1S, IFIT3, RARA, HLA-DOB, SGCE, AMPD3, AIM2, BEND4, LAMP2, FCRL1, TOB1, PRDX1, TLE3, OAS2, CD69, ESM1, IL18, MANF, PDE4B, PLTP, CCL4, HDC, SELL, HK3, CFLAR, CD247, CD74, ARID3A, EMCN, IGL, CD151, AQP9, IRF1, KLRK1, CR2, GNS, VPREB3, IFI6, GPRC5C, CST7, OGT, CCL4L1, TMBIM6, FBXO6, CCL5, ADIPOQ, SLAMF7, ZAP70, LSP1, IFNB1, THBS1, HLA-DQB1, CHEK1, TNFRSF1B

Column: Table_1.xlsx-S2-Unnamed_14
Caption: low-risk group ( Figure 6H ). Detailed results of GSVA were listed in the **Data Files S8**  Results of GSVA for high and low-risk groups  Click here for additional data file
Genes (120): HLA-DPB1, CD27, PRSS23, SP140, FCGR2B, CCR7, CLEC10A, TNFSF14, PPP3CB, HLA-DRB5, GDF11, CCL22, TNFRSF1B, WASHC4, CD38, HLA-DMA, CXCL11, SCG2, BIN1, APOE, DAPK2, DDX55, IL17RD, CD8B, CCL4, IFNE, ADAMTS3, CD3D, IL1A, MICB, PLIN1, CXCR4, CXCL8, APOL3, CREB1, SIGLEC1, GRN, CD2, CCL2, KLRC2, CD8A, COL16A1, TNFRSF10C, PNOC, LAT, CCRL2, PDCD1, FCGR2C, OSBP2, CLC, TBX21, TNIK, IRAG2, ITK, APOBEC3G, CMKLR1, ANGPT1, VTA1, FCMR, CD69, TREM1, KLRF1, FUCA1, SEMA3F, THEMIS, SLCO2B1, PFDN5, CDC6, DSC3, AGFG2, HLA-DQA1, EBF1, PRC1, C3AR1, CD37, LPXN, KLRC3, HLA-DOB, RDX, CXCR3, FCRL3, JAK3, RPL23, MMP25, ZNF362, CDNF, PLA2G4A, SMAD4, TNFRSF21, TGIF2, ZWINT, CD52, IL2RB, HOXA1, OFD1, NKG7, UVRAG, HERC5, IL6ST, SLC15A3, IFT80, TXNDC5, GBP1, ROBO4, HNMT, IPCEF1, ACAP1, SCML4, TMEM119, LAPTM5, FAM124B, LTB, CYBB, MAPK7, LY86, IFIT3, CCL5, SLAMF6, FCRL4, UPK3A

Column: Table_1.xlsx-S2-Unnamed_15
Caption: low-risk group ( Figure 6H ). Detailed results of GSVA were listed in the **Data Files S8**  Results of GSVA for high and low-risk groups  Click here for additional data file
Genes (114): OIP5, DOCK2, TNIP2, RIPOR2, MAGED1, STEAP4, CHRM3, PPP1R16B, FCN1, TMEM37, TAGAP, IFNG, HRH1, UBA52, IL17RE, CD160, NDUFB9, SKAP1, PKD2L2, SLC18A2, CCL20, BCL11B, EXOSC8, RHOQ, C1QB, ADAMDEC1, C5AR1, CXCL6, FPR1, TNFRSF6B, CTSB, EXO1, USP6NL, ADH1B, GBP4, RGS1, RPS7, TSPAN32, HLA-DOA, ZAP70, IL1B, NCOA4, C1orf54, CDCA2, RAB27B, CXCL11, CXCR5, MAN1A1, RNASE6, HCK, HLA-DQA1, LGMN, DAZAP2, FUT5, CD8A, RPS6KA2, CD163, IFI44L, NIBAN3, TNFSF8, IL4R, PSME1, ANGPT4, PRKCB, KLRK1, TEC, GBP6, SAMD3, KRT86, STAB1, C1S, GZMH, PORCN, IL18BP, PPP3CC, HECW2, PGGHG, SAMD9, KLRC4, TNFRSF25, CD247, LAT, ANG, RPL10, CD69, ARTN, SDCBP, GNLY, CSNK2A1, CD3E, CD3G, CCN2, VSIG4, FKBP9, CCL17, FAXDC2, CCL21, CD8B, ELANE, KLRC3, RSAD2, MS4A1, GLDC, ENG, CORO1A, GDF15, PRF1, CD53, CX3CR1, SLAMF1, SIGLEC8, SIK1, SLC7A7, BIRC3

Column: Table_1.xlsx-S2-Unnamed_16
Caption: low-risk group ( Figure 6H ). Detailed results of GSVA were listed in the **Data Files S8**  Results of GSVA for high and low-risk groups  Click here for additional data file
Genes (111): TGFA, ADAMTSL2, PDIA4, CD4, SELL, CRABP1, TNFRSF4, VAMP8, MNDA, HCK, ANGPT2, S1PR4, STAP1, SIGLEC5, PDCD1, CD79A, CTNNB1, RPL10L, CXCR3, MAP2K1, GBP3, IFNK, IL18R1, IFI44, CD247, ALDH1A2, HMOX1, CDCA3, TNFRSF25, SPP1, GZMB, GPR137B, CLEC5A, RIGI, TRIB2, EEF2, CCDC69, CENPO, CCR7, STAT4, CD3G, CD6, HELZ2, NCK1, UROS, AVP, SLA2, HLA-DQB1, HHIP, HERC6, CD300A, DAPP1, HLA-DOB, MPZL1, NTN3, CXCL1, BANK1, EVI2B, CNR2, ANGPTL1, GSTZ1, EGR2, KIR2DS2, FCGR1A, GPSM3, SLA, BCL2A1, RPS9, IL38, SPIB, TEK, KLRG1, NIBAN3, CAMLG, IGK, LONRF3, ADAM12, CCL20, PKM, GDF2, CCL5, CTSE, ETV5, ELANE, KLRD1, CCL21, TFEC, COL4A4, RNASE2, TYRO3, FHL1, TCF7, RNASE6, AIM2, EVI5, PTPRCAP, ADAMDEC1, TREM2, FCRL1, SLAMF8, ZNF165, PQBP1, IFITM1, CTLA4, PILRA, BTNL8, GLT1D1, USP9Y, EYA4, CXCL9, TRAT1

Column: Table_1.xlsx-S2-Unnamed_17
Caption: low-risk group ( Figure 6H ). Detailed results of GSVA were listed in the **Data Files S8**  Results of GSVA for high and low-risk groups  Click here for additional data file
Genes (108): SEL1L3, ANGPTL2, CCL4L1, CXCR4, CCL5, GNLY, CDCA5, KIAA0930, MMP9, FCRL2, DYNLL1, CD3E, AZU1, SIRPG, CD4, ADGRG3, PPP3R1, EVI2B, CD19, PTPRC, CXCL12, IFIT1, F3, PRF1, CLEC7A, HERC5, PARVG, CFP, CCL22, AHCYL1, CTSW, KDR, STAP1, TNFRSF11A, PNO1, RAE1, SIGLEC9, CD48, ECT2, HCK, CTSL, TNFAIP3, CD8B, GDF3, CD274, DDX60, FOXP3, IL1B, ADGRE3, LRRK2, FOS, ITK, PYHIN1, CYCS, PDCD1, EGR2, SAMSN1, PECAM1, PIK3IP1, MMP2, GMFG, CCL13, ADAMTS12, KNTC1, ARHGAP15, DAB1, SBK1, IL18RAP, IL36RN, CAVIN2, HLA-DQB2, TMA7, SIT1, PTPN6, RPL11, CCL1, IKZF1, LEP, STX4, TNFRSF6B, FOSB, RPS24, USP6NL, GPR183, CDC7, THBD, CCL19, GRB2, S1PR1, ANK1, UBE2J1, EML6, TCL1A, IFNW1, NCF1, CD79B, VNN2, NCK2, CCND2, CCR5, SPAG4, HLA-DPA1, LTA, APOBEC3A, CD2, SERTAD2, CBX1, TRIB2

Column: Table_1.xlsx-S2-Unnamed_18
Caption: low-risk group ( Figure 6H ). Detailed results of GSVA were listed in the **Data Files S8**  Results of GSVA for high and low-risk groups  Click here for additional data file
Genes (108): APOBEC3G, CXCL1, INPP5F, INKA2, SELPLG, ISG15, PTGES2, SERPINE1, GBP2, IL36A, GDF5, CXCR5, RUBCNL, ADAMDEC1, GPR18, CTSS, EIF4EBP1, LILRA6, ANGPTL3, CD34, ARHGAP25, RPS6, KLRF1, EMP1, TFEC, HERC6, CCL18, LIME1, SAMSN1, VIM, SPRTN, GBP1, HLA-DRA, RPL12, FCRL3, HELZ2, SHC1, AIF1, RTP4, PELO, BAK1, PTPN11, MMRN1, ADGRE3, GZMA, LTB, NPL, CCNA1, CXCL13, BDNF, IL1R1, PSAT1, FABP4, FCER1A, GNPTAB, RNASE2, PPP3R2, RIPOR2, AHSA1, IGL, TUBB6, IFITM2, CDCA7, CD3D, GZMH, SELL, CCL13, ITK, SIRPG, IL4R, HCK, ADCY7, CLIC2, FCRLA, CD27, FOXP3, CD52, NRP1, VAV3, PPBP, CCL23, TMC6, SIGLEC7, TOX4, JCHAIN, A2M, C1orf21, KLHL21, NRP2, PNPLA6, HLA-DPB1, PTPRCAP, RASGRP3, YME1L1, BCL2A1, CD68, CCL14, VCAM1, IL17RC, USP24, CCNG2, COX7A2L, TNFRSF8, CD79A, CD37, SAMD3, AOAH, SLC16A1

Column: Table_1.xlsx-S2-Unnamed_19
Caption: low-risk group ( Figure 6H ). Detailed results of GSVA were listed in the **Data Files S8**  Results of GSVA for high and low-risk groups  Click here for additional data file
Genes (102): CD48, APOBEC3G, TIAM1, NFIA, RPL13, MAPK8, PTPRCAP, IDO1, WDR77, FGL2, IFIH1, IRAG2, PTPN7, DRC2, CD2, CCL18, FERMT3, LAMP3, SNURF, CD3E, IL1R2, CXCL2, MMRN2, DOCK9, SPRY1, CCL24, IL37, ADGRG1, TREM2, HLA-DRB1, SIGLEC10, SH2D1B, MS4A6A, UHMK1, F12, ATP10D, ICOS, RAB38, CDCA8, EPHB2, TRADD, ADRB2, DLC1, IGH, APBA2, PTGER2, FOSB, CD84, RGS13, CCT6B, TTC7A, RPL27, LY86, GDF6, JAM2, TNFRSF9, EZH2, SYK, TEX264, IGFBP5, CLEC4A, CCL17, FAP, MX1, CNIH3, FCER1G, HK3, CCNL2, UBA7, RSAD2, CHP2, LILRB2, IL17RA, ADGRG3, ANGPTL4, NOL11, CXCR1, CXCR6, VAV1, ADAM28, PLA2G7, EPS15, HLA-DQA1, CD6, TRAT1, HSH2D, CD37, RUBCN, SH2D1A, CD74, CCL23, HS2ST1, RUBCNL, FOSL1, ICAM1, CD19, RIPOR2, DDX17, BMP1, FCRL5, KLRG1, PNOC

Column: Table_1.xlsx-S2-Unnamed_20
Caption: low-risk group ( Figure 6H ). Detailed results of GSVA were listed in the **Data Files S8**  Results of GSVA for high and low-risk groups  Click here for additional data file
Genes (96): PSMA6, EVI2B, HCK, GDF7, IL18R1, CYP27B1, IFITM2, SELPLG, P2RX1, GPR171, CD6, TIAM1, MARCKSL1, EXOC6, CD274, PF4, CD302, LST1, RSAD2, CCR2, AMPD1, BCL2A1, RPL13A, MOG, MYCT1, TBX21, LRRC42, SLC7A7, FADD, IL17F, ARHGAP15, COL15A1, FCGRT, TESPA1, IFI16, LGALS3BP, ICAM2, FCMR, UBE2J1, IL1RAP, TPK1, ELK1, LILRB2, CD69, PRKCB, HS3ST1, CCL16, CD8A, BMP10, CCL25, FEN1, APOBEC3A, ADRM1, RNF128, RASGRP2, STAT1, CD27, IL36B, CD86, BTK, ACKR3, MICAL3, KCNJ2, PIK3IP1, VNN1, VAV2, GBP1, RPS21, FBLN1, IL18RAP, ARHGAP10, IRF8, ADAMDEC1, TMED2, ADGRG1, FCRLA, GATM, CD40, UCP2, TSPAN9, LILRB3, CDK5R1, HLA-DQB1, NFAT5, CXCR6, PROS1, CDK1, RRAGD, CD247, CCT5, SCML4, COL16A1, CCL22, ANGPTL6, BIRC3, CCR7

Column: Table_1.xlsx-S2-Unnamed_21
Caption: low-risk group ( Figure 6H ). Detailed results of GSVA were listed in the **Data Files S8**  Results of GSVA for high and low-risk groups  Click here for additional data file
Genes (94): PECAM1, SUSD6, GDF9, CCL15, GABARAP, GRAP2, SIK1, CLIC3, NOP16, GDE1, DCSTAMP, RPL14, C1orf162, CD4, SAMD3, IL2RA, PARP9, TSPAN33, GPR18, PRF1, SAMSN1, BMP15, CD69, SIGLEC1, CYSLTR1, XCL1, UBE2W, CDKN3, BMP2K, FCMR, KYNU, SPOCK2, MS4A6A, MINPP1, SELL, ARRB2, LTB, PALMD, ULBP1, NMI, GLIPR1, BLK, KLRB1, IL32, FOSB, TESPA1, GZMA, ITGAL, PHLDA1, FGF18, APOL3, GPR171, CLC, APOC4, SLC15A3, ADA2, EPHA2, AKAP12, IL33R, HLA-DQB2, MYBL1, SCIMP, HLA-DMB, HLA-DOB, SRA1, FST, CCL26, ANKRD22, TAP1, GPR25, IFI35, CSF2RB, KLRK1, SHROOM1, EFEMP1, HLA-DRB3, EIF1, DPEP2, HSPA4L, LRRC25, CD247, ZAP70, CDC14B, APLNR, IL36G, PDIA3, CD96, OAS3, NFATC1, COX7B, FAS, BACH2, BNIP3L, TIMM13

Column: Table_1.xlsx-S2-Unnamed_22
Caption: low-risk group ( Figure 6H ). Detailed results of GSVA were listed in the **Data Files S8**  Results of GSVA for high and low-risk groups  Click here for additional data file
Genes (95): BANK1, IFI44, CALCRL, JAM3, ICOS, RPL15, LST1, CHI3L2, FCRL2, FPR1, SELL, TLR2, IRF9, CD101, NUF2, LILRA5, GPSM1, CCL13, ITGB2, GZMB, FCN1, BZW2, TSPAN3, EIF3M, IL17RE, GRB2, CCL4, CLEC7A, CCL14, TIPIN, IGL, CDA, CYTH1, OASL, UAP1, TCF7, CD300A, SETD7, S1PR4, MAPK8, IL1A, CDT1, TRA, NUDT1, LAMP3, PML, LILRA2, APOE, HLA-DRB4, CEACAM8, SPOCK2, TPX2, CD80, CYSLTR2, C1GALT1C1, CD83, IGSF6, IL1RN, HERC6, NKG7, ACTR3, CBX6, NR4A3, CORO1A, CXCL3, CD27, MFAP3L, HSD11B1, CDCA4, ZFP36L2, CD79B, HFE, SAV1, KYNU, TNC, GDNF, HLA-DOB, CHST15, CD69, GZMK, BMP2, FCGR2B, PLEK, AR, IL36R, SASH3, TACC3, PEAR1, ARHGAP25, PRRC2B, HLA-DRA, SYK, CCL27, NFATC2, SIGLEC1

Column: Table_1.xlsx-S2-Unnamed_23
Caption: low-risk group ( Figure 6H ). Detailed results of GSVA were listed in the **Data Files S8**  Results of GSVA for high and low-risk groups  Click here for additional data file
Genes (90): KLRK1, VNN2, REPS1, PAK1, CCL28, UBD, BTN3A2, IGLL5, TRO, HADH, PLEKHF2, PIK3IP1, ATP5F1A, TRB, GZMK, SAMSN1, TRIO, CCL8, NFATC3, CCL26, AVPR1A, NCR1, AKT3, AKNA, FASLG, RPL17, NDN, TARP, CENPA, P2RX5, SLAMF1, CD86, CD79B, IL20RA, CMKLR1, CYP17A1, CCND2, INHA, ACKR1, KLRF1, CD74, PLAC8, TCF7, BTK, HTR2B, CRTAM, PGF, SMC2, PTK2B, SIRPG, CLEC3B, LY9, FOXM1, LST1, SIT1, AGO4, BRIP1, ADGRE2, RSAD2, BMP3, CDK2, ADAR, RBMS3, ADRB2, HLA-DRB1, C2CD4A, RASGRP1, ZAP70, IL2, PYHIN1, DEFB103A, IFI44L, CST7, NCR2, FCN1, LIMK2, HLA-DRB5, NFAM1, RASGRP2, HERC5, GPR171, JUP, HLA-A, FPR3, TYMP, CCL13, KRT23, HAPLN3, FRZB, PTRH2

Column: Table_1.xlsx-S2-Unnamed_24
Caption: low-risk group ( Figure 6H ). Detailed results of GSVA were listed in the **Data Files S8**  Results of GSVA for high and low-risk groups  Click here for additional data file
Genes (84): AVPR1B, CD52, ASB2, CLEC7A, P2RY14, RNASE6, IL20RB, TRIM22, NOTCH2, CCL18, NCAPH, DDX60, GIMAP4, CD4, LDB3, CD3E, SH2D6, AIM2, GSTT2, CST7, HK3, XPO6, PDCD6, NSUN4, CXCL9, ISG15, PLXNA2, CCL3, CSF1R, PTPRCAP, SIK1, TRIM56, INHBA, NFATC4, SPARCL1, CCL13, POLR1F, PAK2, SLC15A3, HLA-B, LCK, DUSP2, KLRB1, IFIT2, RHOG, GEMIN6, IL20, ESCO2, STAG3, IL2RB, VAV3, PVRIG, IFI6, GPR171, CARD8, ZCRB1, SLC25A5, CAMSAP2, ICAM3, CD300A, ITGA3, SLC2A6, BMP4, TNFAIP3, HLA-DMA, GJB5, EDNRA, CENPE, GZMH, LAT, CCL4, ELMO2, CTLA4, HEY1, EIF2B1, HIGD1A, BASP1, FPR1, RPL18, TACC3, CDKN1A, PLVAP, MMP12, KLRG1
